Paper: PMC11981691
Gene lists read by software from the paper's tables and supplementary files (Rummagene). Names were converted to human gene symbols, whatever the organism studied; row order is not kept.

Column: FCP-39-0.nxml--Gene
Genes (6): EEF2 GAPDH NPPA NPPB SOD1 SOD2
